Gene lists read by software from the paper's tables and supplementary files (Rummagene). Names were converted to human gene symbols, whatever the organism studied; row order is not kept.

Genes (12): BIRC5, CCNB1, CDK1, CENPE, DLGAP5, KIF18A, KIF20A, NUF2, PTTG1, SPC24, TOP2A, ZWINT
Column: oncotarget-08-93014.nxml--Primer_name
Caption: miRWalk, RNA22, miRanda, and Targetscan programs were identified as the targets of mRNAs (Table **5**)  Seed regions of miRNA and complementary 3′UTR region of mRNAsBIRC5CDK1NUF2SPC24ZWINT

Genes (5): BIRC5, CDK1, NUF2, SPC24, ZWINT
Column: oncotarget-08-93014.nxml--mRNA_name
Caption: miRWalk, RNA22, miRanda, and Targetscan programs were identified as the targets of mRNAs (Table **5**)  Seed regions of miRNA and complementary 3′UTR region of mRNAsBIRC5CDK1NUF2SPC24ZWINT

Paper: PMC5696240
